Paper: PMC9041069
Source: Rummagene, which extracts columns of genes from supplementary tables. Genes are given as human symbols even where the study used another organism, and not in the table's order.

Column: CAM4-11-1787.nxml--Variables
Caption: The univariate analysis showed the expression of CXCL5 (p < 0.001), IDO1 (p = 0.0**2**)  Univariate and multivariate Cox analysis of the expression of DEGs and clinicopathological characteristicsHRAgeGenderMale vs. femaleTNMIV vs. IIICXCL5IDO1CXCL9LAG3
Genes (6): CXCL5, CXCL9, HR, IDO1, LAG3, TENM1
